Gene lists read by software from the paper's tables and supplementary files (Rummagene). Names were converted to human gene symbols, whatever the organism studied; row order is not kept.

Genes (11): GATA3, JUN, JUND, MAX, MYC, SP1, SP2, SRF, STAT3, TAF1, TEAD4
Column: supplementary-table_bbae195.pdf-1-Unnamed_0

Genes (18): CEBPB, CTCF, ELF1, EZH2, FOS, FOXA1, HDAC9, JUN, JUND, MAX, MYC, SP1, SP2, SRF, STAT3, TAF1, TEAD4, YY1
Column: supplementary-table_bbae195.pdf-7-TFs

Genes (18): CEBPB, CTCF, ELF1, EZH2, FOS, FOXA1, GATA2, HDAC9, JUN, JUND, MAX, MYC, SP1, SP2, SRF, TAF1, TEAD4, YY1
Column: supplementary-table_bbae195.pdf-8-CTCF

Genes (12): CTCF, EZH2, FOS, FOXA1, GATA2, GATA3, JUN, MAX, MYC, STAT3, TAF1, YY1
Column: supplementary-table_bbae195.pdf-9-CTCF

Genes (15): CEBPB, CTCF, ELF1, EZH2, FOS, GATA2, HDAC9, JUN, JUND, MAX, MYC, SRF, TAF1, TEAD4, YY1
Column: supplementary-table_bbae195.pdf-11-CEBPB; supplementary-table_bbae195.pdf-13-CEBPB; supplementary-table_bbae195.pdf-15-CEBPB; supplementary-table_bbae195.pdf-17-CEBPB

Paper: PMC11066948
